Paper: PMC11971345
Gene lists read by software from the paper's tables and supplementary files (Rummagene). Names were converted to human gene symbols, whatever the organism studied; row order is not kept.

Column: 41698_2025_Article_887.nxml-Table_1-Gene
Genes (16): DUX4, EPOR, CEBPD, CEBPA, LHX4, IGF2BP1, MYC, CEBPB, BCL2, IL3, TERT, P2RY8, CRLF2, ID4, CEBPG, CEBPE
